Paper: PMC11982123
Source: Rummagene, which extracts columns of genes from supplementary tables. Genes are given as human symbols even where the study used another organism, and not in the table's order.

Column: 10142_2025_Article_1593.nxml-Table_3-Previous_study_ref; 10142_2025_Article_1593.nxml-Table_4-SeqName; 10142_2025_Article_1593.nxml-Table_4-Symbol; 10142_2025_1593_MOESM2_ESM.xlsx-Supplymentary_Table_18-Unnamed_4
Genes (7): ARHGEF10, EEF1A2, EMP2, EPCAM, FADS2, HYDIN, MTSS2

Column: 10142_2025_1593_MOESM2_ESM.xlsx-Supplementary_Table_14-SeqName; 10142_2025_1593_MOESM2_ESM.xlsx-Supplementary_Table_14-Symbol
Genes (14): ARHGEF10, BEX1, CNIH2, EEF1A2, EMP2, EPCAM, FADS2, HYDIN, MALL, MTSS2, NXF3, SELENOP, SMIM22, TSPAN7
